Paper: PMC8942942
Source: Rummagene, which extracts columns of genes from supplementary tables. Genes are given as human symbols even where the study used another organism, and not in the table's order.

Column: 10571_2020_991_MOESM1_ESM.docx-0-Gene
Caption: Electronic supplementary material 1 (DOCX 11 kb)
Genes (7): LRP1, ABCC5, SP1, ZEB1, TYMS, PTEN, VIM
